Paper: PMC12858969
Gene lists read by software from the paper's tables and supplementary files (Rummagene). Names were converted to human gene symbols, whatever the organism studied; row order is not kept.

Column: 41598_2025_34167_MOESM1_ESM.docx-1-Genes
Genes (9): CTNNA3, DCHS1, GCN1, GRK5, IGFBP4, ITGAV, MAP3K6, MEGF8, RNASEH2A
